Gene lists read by software from the paper's tables and supplementary files (Rummagene). Names were converted to human gene symbols, whatever the organism studied; row order is not kept.

Genes (8): AGER, CCL2, CXCL9, IL6, CCL5, CXCL10, IL10, VEGFA
Column: 41598_2025_Article_30047.nxml-Table_2-Unnamed_0

Genes (10): VEGFA, CXCL9, CCL5, IL10, TNF, CCL2, IL6, CXCL10, AGER, IFNA1
Column: 41598_2025_30047_MOESM1_ESM.docx-0-Unnamed_0; 41598_2025_30047_MOESM1_ESM.docx-1-Unnamed_0; 41598_2025_30047_MOESM1_ESM.docx-3-Unnamed_0; 41598_2025_30047_MOESM1_ESM.docx-4-Unnamed_0

Paper: PMC12775480
